Source: Rummagene, which extracts columns of genes from supplementary tables. Genes are given as human symbols even where the study used another organism, and not in the table's order.

Genes (30): FHL2, XAF1, TET2, TRIM58, EGR1, DOK5, ABCA1, DDAH2, CDKN2A, COL6A1, IGF2, SEC31B, KLF14, GRIA2, BCL6B, TOM1L1, ITGA2B, NPTX2, POU4F2, GLRA1, SCGN, FGF3, ELOVL2, MYOD1, EDARADD, GSE1, ASPA, PDE4C, PENK, TRIM59
Column: Table1.XLSX-STable1-Unnamed_5
Caption: et al., 2009. A detailed summary of age-related DNAm studies is shown in Table **S1**  Click here for additional data file

Paper: PMC5572392
